Gene lists read by software from the paper's tables and supplementary files (Rummagene). Names were converted to human gene symbols, whatever the organism studied; row order is not kept.

Genes (77): KCNT2, NAA20, DOCK10, GALR3, CTNNA2, ARL4C, CAAP1, VPS13B, STXBP5, LINGO1, CHORDC1, TBC1D31, ID2, ELMO1, BMPER, SPOCK1, MAP3K5, SLC22A4, FGGY, GRXCR1, FHIP1B, AASS, IGSF11, COL26A1, NTM, MTX2, MTCL1, RBM24, BRINP2, ISX, MOCS1, KCNK9, INTU, APBB2, HIPK1, IGSF3, CEMIP2, PSMD11, SEMA3E, SOCS6, AP1M1, CELF2, SFMBT1, SUCLG2, ATP1B3, MTPN, GOLPH3L, TNPO2, IL12B, RAB38, TRIM6, IL31RA, MPPED2, ANKRD29, ABCB1, NUMA1, ASCC3, IRX3, ARRDC4, OSBPL1A, OLFM3, PRKN, WDR93, ACTR3, AGO2, FCF1, ELFN2, XRCC2, DPF3, CXCR4, MRPL36, DTNBP1, C1D, DLL1, TBL1XR1, CMIP, ZC4H2
Column: 1471-2164-13-583-S2.xls-Tab_v1-Gene_Symbol
Caption: and SNP before association analysis: call rate >0.9 both at the 1 animal and **2**  Additional file 2Figure S1. Two-dimensional graphical representation of relatedness among animals based on a multidimensional scaling representation of pedigree-based kinship matrix. Different symbols are used to denote pigs with positive or negative backfat thickness estimated breeding values  Click here for file

Paper: PMC3499287
